Gene lists read by software from the paper's tables and supplementary files (Rummagene). Names were converted to human gene symbols, whatever the organism studied; row order is not kept.

Genes (7): ATG14, PIK3R4, BECN1, ATG101, RB1CC1, ATG13, NRBF2
Column: v1.xml-Table_1-Autophagy_complex

Paper: PMC5604869
